Gene lists read by software from the paper's tables and supplementary files (Rummagene). Names were converted to human gene symbols, whatever the organism studied; row order is not kept.

Genes (13): CYP3A4 SLCO1B1 CYP4F2 TPMT G6PD CYP2C9 CYP2B6 VKORC1 CYP2C8 CYP2C19 CYP2D6 CYP3A5 DPYD
Column: Table_1.docx-0-Gene
Caption: Click here for additional data file

Genes (5): DPYD SLCO1B1 CYP2C19 NUDT15 CYP2B6
Column: Table_1.docx-1-Gene
Caption: Click here for additional data file

Genes (7): G6PD NUDT15 CYP2C19 SLCO1B1 CYP2B6 CYP2D6 DPYD
Column: Table_1.docx-2-Gene
Caption: Click here for additional data file

Genes (14): G6PD CYP2B6 CYP3A5 DPYD CYP2D6 NUDT15 CYP3A4 CYP2C9 CYP2C19 CYP4F2 SLCO1B1 TPMT CYP2C8 VKORC1
Column: fonc-13-1199741.pdf-6-Gene; fonc-13-1199741.pdf-10-Gene

Genes (13): CYP2D6 CYP3A4 CYP2C9 CYP2B6 NUDT15 CYP2C8 G6PD DPYD CYP3A5 CYP4F2 TPMT SLCO1B1 CYP2C19
Column: fonc-13-1199741.pdf-8-Gene

Paper: PMC10352904
